Paper: PMC8617599
Gene lists read by software from the paper's tables and supplementary files (Rummagene). Names were converted to human gene symbols, whatever the organism studied; row order is not kept.

Column: v1.xml-TABLE_1-Institution_patient
Genes (28): ACTC1, ACTN2, ALPK3, CALR3, CSRP3, FHOD3, FLNC, JPH2, KLHL24, LDB3, MYBPC3, MYH6, MYH7, MYL2, MYL3, MYOZ2, MYPN, NEXN, PLN, PRKAG2, RHAG, TCAP, TNNC1, TNNI3, TNNT2, TPM1, TTN, VCL
